Paper: PMC9791140 (part 1 of 3)
Source: Rummagene, which extracts columns of genes from supplementary tables. Genes are given as human symbols even where the study used another organism, and not in the table's order.

Column: mmc2.xlsx-Table_S10-Supplementary_Table_10_Differentially_expressed_genes_of_CD8_T_cells_in_SLs_and_normal_mucosa
Caption: on known markers, 6 main T cell types were identified (Figure 9, B and **Supplementary Table 9**)  Supplementary Tables 1-15
Genes (1209): CD244, CD46, WDR1, MRPS30, USP3, ZYX, UTP3, CFL2, TMEM258, CTSD, NCF4, MIDN, ARRDC1, LBH, DHX36, VDAC3, CTNNB1, FXYD3, RBM8A, ADRM1, BACH2, EIF3G, TM9SF2, SH3BP1, NOC2L, PPA1, NDUFA1, ABCE1, PPP3CA, NXT1, GCC2, IFITM3, EXOSC6, ETFB, PFDN1, TNFSF9, TIAL1, HNRNPA1L3, TGFB1, BTF3, ZG16, CD58, LITAF, SSR2, HLA-DRB5, CYCS, LNPEP, UBE2Q1, UBE2B, RASGRP2, TIMM13, ATP5PB, DNTTIP2, UBXN4, PRDM1, GKAP1, CLDND1, CD300A, FBL, GNG2, IFNGR2, RNF19A, RALA, IL10RA, ATP1B3, HSBP1L1, MAZ, PNRC2, TRAF5, MYL12B, PDLIM2, ZNF593, NOPCHAP1, ITGA4, ARPC1B, SIVA1, CLIC3, GZMB, RALGDS, NBDY, AOAH, PPIP5K2, ARL6IP6, TUBB4B, SINHCAF, ERP29, CARD16, MRPS7, PPP6R1, ATM, COX17, TIGIT, RRP15, EIF3E, CMPK1, DNAJC1, ZBTB16, DDOST, MCOLN2, SH2D1A, GEM, ARAP2, NME1, HLA-DQA2, DAZAP2, ENTPD1, NDUFB9, TNFRSF1A, ETFRF1, JPT1, DDT, REXO2, FOXO1, HNRNPLL, EPCAM, ANXA1, ARID5B, NSD3, ANKRD12, TRIM44, GAPDH, CD55, FASLG, ICOS, CMIP, NDUFB6, GLO1, LDLRAD4, LIMD2, EPS15, EIF4A2, SPINK1, GABARAP, APEX1, CD70, IVNS1ABP, MAD1L1, SEM1, SASH3, HSPA8, RNASET2, GNG5, PPP4C, LINS1, PKM, GYG1, NANS, IFNG, CHI3L2, MNDA, CDKN2A, PSMB5, MAPKAPK2, TFF1, MSN, GIMAP7, CSTB, NUDT14, ADTRP, GZMA, DYNLT1, KRAS, MGAT1, IL4I1, TMEM208, TAX1BP1, TAF1D, TBCB, ZDHHC14, RCAN3, PPP1R18, LYST, DNM2, CLIC1, GBP5, M6PR, TUBA1B, ZDHHC2, CCL5, CHCHD2, SLU7, UQCRB, BHLHE40, KLF2, H3-3A, MXRA7, KLRC4, EIF1, SLFN11, SAP18, ZNF394, SH2D3A, BTG2, RAB1B, CIAO2A, S1PR4, TUBA4A, DTHD1, DUSP1, IAH1, DNAJB1, MTPN, SERBP1, METAP2, NDUFB11, HCST, CMTM7, PANK2, CELF2, TENT4B, PCSK1N, EIF1AX, FAM184A, SLC66A3, HNRNPH1, USP16, ST8SIA4, GCLM, OSTF1, GPATCH4, INSIG1, ALOX5AP, TOMM7, TRA2A, LAMTOR4, RNF167, SNX3, EXOG, ZSCAN18, ENY2, MDFIC, ISG20, COX4I1, TBK1, HLA-DPA1, IRF1, CCNG2, CYTIP, RACK1, SMAP2, MSRB2, PARP15, ASB2, LSP1, CCL3L1, RNF187, ERN1, MIS18BP1, B2M, CAPN2, EZR, AKNA, MYADM, ADD3, RSBN1L, SPINK2, PDCD7, MRPL24, KRR1, MAP3K8, UAP1, ISCA1, ANK3, APMAP, IFNGR1, NDFIP2, RANBP9, KLF3, TLE1, ODF2L, SLC2A3, ANKRD37, EIF2S2, VEGFB, SPTBN1, LYZ, IFI27, FAU, CD74, CD9, CALHM2, IL2, CREBRF, HLA-C, NUCB2, ATF4, SIRT2, CSF1, TRIM28, RASA3, ATP10D, CAMLG, RETREG1, UTP23, ARHGAP5, SNRPC, C1QBP, MTERF4, HIC1, TSSC4, OST4, IMPDH2, SH3YL1, OSM, TRA2B, XAF1, DENND1B, MT1G, SCML1, RBX1, GYPC, PTGES3, CMC2, NDUFC1, NEDD9, KRT8, CKS2, PLAC8, PDXK, CRIP2, XCL1, HLA-A, CALM1, ADRB2, CHKB, TCIRG1, PHACTR2, SOD2, SH3GLB1, LPXN, PIM2, FAM133B, BCAS2, NDUFS5, PDIA6, LCP1, ZNF22, TCF7, C1orf162, NDUFAF2, UBL5, NAP1L1, MAF, ARL5B, POLD4, SAP30, SORL1, ATP5F1E, AREG, RAC2, CKB, COTL1, SNW1, UBXN1, ITM2C, TXN, GADD45G, ACOT13, HDDC2, CMTM8, ZBED5, KAT6A, HDAC10, APBB1IP, GADD45GIP1, MLLT3, REG1A, TMEM50A, SLC7A5, DAPK2, LGALS1, SIAH2, MPC1, CCL4L2, C1orf56, PPP1R15A, FNBP1, CTDSP1, SLFN12L, RSRC2, SRGAP3, HLA-DQA1, IL23A, SYNGR1, OPTN, STK4, CLEC2B, MAPK1, TOX, GPR174, ITGB1, RBM23, FLNA, PTGER2, APRT, RASGEF1B, PHLDA1, MATK, SUMO3, MTDH, CCDC59, ZFP36L1, NOSIP, CSNK1G2, C12orf75, TMEM123, PCID2, SNRPB, PLCG2, CCDC85B, LIMS1, RPF2, NFATC2, RORC, MED19, GRK2, LYPD3, SARAF, USE1, SLC4A10, ASCC3, JAML, NDFIP1, FAM177A1, VPS13C, LEF1, FUS, CRTC3, SEC13, BTG1, ALG13, EEF1A1, SURF4, RGS10, RNF213, NAPA, SLC20A1, BCL7C, ITLN1, ABHD17A, MCUB, NPIPB11, PTTG1, SELL, TNRC6C, PFKFB3, PLAAT3, SCAND1, IFI27L2, CRBN, KIF2A, MEF2D, AP3M2, SGTB, UBE2D3, HSPH1, KRT19, TKT, PIK3IP1, CIRSR, ACTN4, SF3A2, NSMCE3, LY96, CLDN3, CDC42EP5, MAPK1IP1L, PDAP1, MRPL21, B4GALT1, OSER1, TTC39C, STK10, FUOM, LGALS3BP, CYB5R3, LYSMD2, ZBTB11, MEAF6, CCNL1, GPR34, ARID5A, MRPL20, ECH1, CD27, ZNF830, COIL, CD52, AIF1, TMEM50B, UXT, BEX4, AMZ2, COMMD7, KLRG1, EMC6, HNRNPA1, ARL6IP1, BRI3, PPP1R16B, TUFM, SIRAL2, CCR6, CSGALNACT1, TMX1, PDE3B, TRPC4AP, PARP8, NDUFB3, IL18RAP, WDR43, RER1, ARHGEF1, ATP5PO, PYHIN1, EIF5A, NSMCE1, GPR68, UFC1, PPP1R14B, ABCF1, SAMM50, NUFIP2, YBX3, MGAT5, RBMX, CCDC107, STN1, CCL4, AUTS2, TNF, DNAJC15, GPR108, MRM3, GADD45B, NPC2, BSG, SRRT, IL18R1, HMGA1, ACTN1, NR4A3, MYO1G, SLF1, DTNBP1, RGS2, YME1L1, EIF1B, HSPA1A, DUSP4, PIP4K2A, KRT18, ITGAL, MUC12, SMAD7, PFN1, CDC42SE2, DYNLL1, SLC25A24, SIT1, TCEA3, AKT1, RBPJ, TNFSF12, CD63, EIF3H, ABCB1, DCTN6, R3HDM2, CLDN4, COMMD8, EEF2, ARF5, PELO, C12orf57, TXNDC9, DAZAP1, PHGR1, CXCR6, TNFRSF1B, FHIT, PKN1, SVIL, MRPL54, FAM43A, SC5D, THEMIS, ITGA6, SERP1, JUNB, SYNE2, HPGD, PPP2R2B, TXNIP, LDLRAP1, IFI6, NPM1, ARRB2, TSPOAP1, GLIPR2, SPPL2A, ZFP36L2, MRFAP1, AGR2, YWHAH, GPR65, PTPN22, TAF15, AK5, HSPA5, FAS, CNBP, PAXX, FCGBP, GTPBP8, GSPT1, MAN1A1, NUCKS1, FOSL2, CMC1, POLR2F, TIMM9, B3GALT2, CHST12, PRPSAP1, WFDC2, MX2, RHOA, ITGB1BP1, EEF1D, SLBP, TBX21, CD4, PPHLN1, DDIT4, DUSP5, STX11, SNN, SYF2, GUCA2A, FAM111A, TSPO, RAB11B, UBL4A, JUND, PET100, SESN1, ZNHIT3, SBDS, SRSF5, MYH9, PPIB, FAHD1, RAB27A, SPSB3, SH2D2A, SOCS3, EVL, EIF5B, MICU2, AMN, THEM4, ABHD15, PRR5, TNFSF13B, ALKBH7, CCDC57, ACD, AHNAK, KIF22, UBE2A, ELOB, COX8A, TMEM14C, TRIM8, ATP1A1, H2AC20, PTMS, CDKN1A, KLRB1, OCIAD2, CLN8, SREK1IP1, ATP5MF, HELZ, IQGAP1, LAG3, ACTR2, MARCKSL1, FCGRT, UQCRFS1, STOM, RNASEH2C, ARHGAP9, TGS1, GPR18, CD101, IFT25, LAMTOR5, PHTF2, KLRC1, ZFYVE28, CKLF, GUCA2B, ATP5F1A, SATB1, PRKCA, PPP1R2, CGAS, DHX15, RHOH, HLA-DPB1, GATAD2A, GNAI2, UBA52, NR3C1, SRSF2, PTGDS, SETD3, SAMSN1, PIGR, PPP1R2C, WAS, EHBP1L1, CCR7, SULT1B1, PLEK, LGALS4, MRPL39, PNISR, TBCA, LPCAT4, ITGAE, STMN1, NUDT15, SIRPG, ZBTB10, PRDX1, GOLGA8B, ACAP2, FCMR, PPIG, FRAT2, GTF3C1, LYAR, GZMK, GZMH, S1PR1, KLRC2, SNRNP40, CAP1, TMEM107, NUCLEOLIN, PCMTD1, IRF2BP2, PCIF1, SNU13, FAM3D, OTULIN, SELENOM, CTBP1, RNF125, FAM53B, HENMT1, SLC4A7, HLA-DRB1, BFAR, TUBB, COPS9, APOBEC3G, HSPA1B, CHST11, ZNRD2, HELB, PICALM, FKBP1A, SERPINB9, BEX3, VPS37B, TBC1D2B, ZEB2, FAM76B, SRP9, TNFRSF18, PRR13, PHF1, PTPRC, GIMAP6, ID3, JAK3, PABPC1, PRRC2C, JMJD6, ATP5ME, IER5L, LAIR1, PFDN5, PNN, PIK3R1, UNC50, XCL2, LAYN, BIRC3, LDHB, DDX3Y, NDRG1, CD53, DDX21, POLR2B, IKZF1, SLC35D2, SRRM2, ZC3H12A, EIF3K, SP110, MYL12A, CWC15, APP, HINT1, GDI1, HMGB2, KLRD1, ABI3, TMA7, NOP53, GADD45A, CHN1, CD99, UQCR11, MAL, PARVG, SOS1, CD6, MUC4, GDI2, CD47, TUBA1C, DHRS7, TAMALIN, NDUFV2, POLR1H, GGNBP2, LTA, NSA2, CRIP1, PSMB7, NCOR2, PDCL3, SH3BGRL3, CITED2, OGFR, IQCN, EBPL, EDF1, TBC1D15, SCP2, DDX17, IL6R, TIMM10, USP53, PRF1, NRBF2, SNRPD2, ARPC5L, RNF157, BLOC1S1, EIF3I, CDK2AP2, MRPL18, AHR, TRMT10C, MYBL1, DDX46, TP53I13, FABP1, CD3G, SPTAN1, SYTL2, HOPX, TRIAP1, GIGYF1, SF1, TSC22D4, IGF2R, ARF6, EEF1B2, MRPL55, BATF, CD28, CARD11, U2AF1L4, RIPOR2, IL6ST, ODC1, TOMM20, BOD1L1, ZNF622, PSTPIP1, CASP8AP2, SMURF2, DYNC1H1, PLEKHO1, ABLIM1, DUSP16, BMAL1, DPM3, ARHGAP30, FBXO9, SPINT2, NGDN, EIF2S3, TOGARAM2, PLCB1, CD48, PGAM1, MYO1F, ARL4D, TNFSF14, DDX3X, UBALD2, GFI1, EMP3, NAA38, TXK, TAP1, GCSAM, TTC3, MXD4, SKAP1, CTSC, CITED4, POLR2G, JUN, GRPEL1, TMEM243, RUNX3, MPHOSPH8, GPR183, MRPL47, CDC42SE1, ADGRE5, ZNRF2, XRN1, NDUFAF3, CIRBP, ATP5PD, HOXB2, RRP1B, PRMT2, CCL20, SNTB2, TMX4, CDKN2D, MTLN, MAT2A, SLAMF1, INTS6, TFAM, IRS2, MUC2, CLPTM1L, AP1G2, GLIPR1, CXCL13, GPR160, FLYWCH2, CXCR3, RHEB, SAMD3, CCL3, YBX1, LY6E, SERINC5, GLS, NDUFS4, S100B, CD2, CAPZA1, DDX18, SLC38A2, SYTL3, GNLY, FERMT3, FAM89A, C19orf53, CSF2, TSHZ2, CNIH1, SMG1, NKG7, NFAT5, SPRY1, SGK1, FAM3C, FYN, TENT5C, HBP1, PSMA5, FTH1, STAT3, FXYD7, PLEKHF1, PRKACB, S100A6, OAZ1, ATP6V1G1, TAGAP, DGKA, SLC25A6, MAP4K4, NDUFAF8, EFHD2, HRH2, ID2, PMAIP1, NFKBIA, SEC61G, RBM25, CST7, RAPGEF1, GSTM3, TANK, SELENOT, AP3S1, CD84, PRDX2, CEP85L, LST1, POLR2L, LTB, TMSB10, RIC3, CD160, VIM, SF3B4, DENND2D, CAPZB, ZNRF1, ARID2, GALC, REEP5, CDC37, FXYD5, PSMB4, PERP, TMEM273, S100A4, LEPROTL1, PDE4A, FOS, ELF3, CCPG1, TPR, PPDPF, ING3, RGS1, NEK7, PLA2G2A, BIRC6, HERC1, SOD1, SERPINB6, ILK, NOL7, RBL2, CXCR4, TOP1, YPEL5, NACA, SSBP4, RSBN1, ABRACL, CMSS1, SMIM26, ZC3H15, GTF3A, EMD, SQSTM1, SRPK2, FABP5, YRDC, SOCS1, ANXA2, ANKRD28, PFDN6, FOXP1, HAPLN3, NPIPB5, GLCCI1, PDK1, MRTO4, CEBPD, BEX2, PTP4A2, IL17A, TPT1, SPINK4, CASP1, CASP3, SRGN, PSIP1, MED30, CREM, SRI, PDCD1, TMIGD2, MAFG, RASAL3, CHMP1B, VPS51, ANXA5, TPI1, CD8A, IFITM2, TFF3, ZDHHC20, CTSW, RAB8B, DCXR, ADAM8, CCR5, TBC1D10C, HSPB1, VPS13A, ARMH1, NBEAL2, SELENBP1, EIF5, FGFBP2, SESN3, RTN4, TOX4, GRAP, NCR3, RSF1, TLE4, IKZF3, ITGA1, ANKRD36, ZNF331, RSL1D1, RWDD1, SVIP, PRKCH, DOK2, BANF1, GPATCH2, CORO7, MYLIP, STAG3, G3BP2, DUSP2, TSEN54, ICAM2, ATP5MK, PSMD9, SHKBP1, CD83, LAPTM5, CSTF2T, TYROBP, IL2RB, CWC25, S100A11, HSPA6, EIF3F, CAPG, HSP90AB1, ANP32E, ATXN1, KRT10, PTPN6, NDUFA13, PNRC1, PHLDB3, CISH, HNRNPL, IER5, SF3B5, LGALS3, GOLGA8A, PPP6R2, FYB1, ANP32B, SSR4, YWHAQ, MAP4K1, CST3, BORCS5, NME4, COX19, EPSTI1, CLCA1, MACF1, GPSM3, RHOC, DNAJC2, EIF3M, RORA, BRD2, LMNA, NICOL1, ZFP36, CD96, NHP2, TGFBR1, SMDT1, TRABD2A, MRPS33

Column: mmc2.xlsx-Table_S11-Supplementary_Table_11_Signature_genes_of_CD8_T_cell_subtypes
Caption: on known markers, 6 main T cell types were identified (Figure 9, B and **Supplementary Table 9**)  Supplementary Tables 1-15
Genes (429): SC5D, NPM1, ANKRD28, GSTP1, SUZ12, SLC25A6, PDCD1, CREM, CCR7, SMC4, CKAP2, EIF3H, UBE2T, TK1, CCDC59, LSM5, LMNA, DNMT1, NR4A3, SPC25, CCNB1, CIP2A, MRPL51, HPRT1, NOSIP, HMGB3, PBK, CD74, CEP55, KLRC1, LEF1, SF1, AHR, RGS2, KPNA2, LDLRAD4, KIF11, MCM6, H2AC16, EZH2, H4C8, MELK, MCM10, PRF1, ESCO2, NDFIP1, CEMIP2, CENPA, TMEM123, NSA2, PRC1, HSPH1, HDGF, HMGB2, CDKN2A, PTMA, EOMES, FAM111A, SLA, ARHGAP11A, H3C8, CERK, CDT1, LSM4, TMPO, ANAPC11, H2AX, MAF, CDCA8, ITGB2, CHEK1, RPA3, FANCI, RNF19A, RACK1, ALYREF, PCLAF, CENPK, NACA, GINS2, ELK3, CCL20, PRR5, CENPX, PHLDA1, MCM4, KLF3, RAD21, CDCA5, REL, NAP1L1, GZMK, PIK3IP1, LDHB, NUF2, IFNGR1, MAD2L2, PHACTR2, MCM3, NR3C1, ZEB2, MACROH2A1, TNFSF9, H1-3, NFKBIA, DYNC2I2, SMC2, HLA-DPA1, RNASEH2C, OSER1, DUT, TFDP1, CHN1, CD81, ACTG1, ZNF331, HELLS, AQP3, CHMP1B, EEF1A1, PTTG1, RGS1, YWHAH, KLRB1, RGS10, TAMALIN, CEBPD, E2F1, UHRF1, NEIL3, KIF4A, MXD3, ATAD2, HNRNPAB, NCAPG, ANP32E, ANXA5, KLF2, JMY, DHFR, UXT, BTF3, SH2D1A, PABPC1, TRABD2A, H1-5, BARD1, SATB1, GNG5, UQCRB, HLA-DQA1, PHF19, DDX39A, ZBTB10, GBP5, TCF7, KNL1, BUB1, CD55, NUCB2, SLC25A5, PGAM1, ZBTB16, CD27, COX5A, H1-2, FAM111B, IFI27L1, TMEM106C, SMC3, GTSE1, IKZF2, KIF23, GPR183, CKS1B, PLK1, COX8A, LDHA, CCR6, LAYN, FXYD5, GAPDH, MKI67, LEPROTL1, TOP2A, APOBEC3G, SKA2, CCNB2, H2AC20, ASF1B, SNRPD1, MAD2L1, C1orf162, PDE3B, TPT1, AURKB, ACTN1, CRIP1, MCM5, CDKN3, CCDC167, LTB, CCL4, ANP32B, GZMA, NCAPD3, MT2A, TALDO1, SLC2A3, TYMS, MND1, C21orf58, CDK1, RRM1, BRCA2, NDC80, CXCR6, ASB2, CDCA3, HMGN2, MZT1, DUSP16, H2AZ1, LGALS1, TNFAIP3, MARCKSL1, IL7R, RAN, HLA-DQB1, PDE4D, ID3, CXCR4, PKMYT1, CCDC34, JAML, SPRY1, RASGEF1B, NFKBIZ, DIAPH3, SAC3D1, LDLRAP1, ATP1B3, H4C3, BRCA1, KIF20B, MYBL2, DUSP1, ACTB, SLBP, GBP2, MAL, SAMD3, MZT2B, SELL, NCR3, GYPC, NKG7, MIS18BP1, HJURP, IL6ST, CENPF, H2AC14, PFN1, DCTN3, RAD51AP1, TNFSF13B, TCF19, CRTAM, NDFIP2, TPI1, CENPH, SARAF, RACGAP1, KIF14, HIC1, LIMS1, SPOCK2, CENPW, UBE2C, IFT25, CBX3, SLC4A10, SLC7A5, DTYMK, TUBA1C, ECT2, IL4I1, CCNA2, TLE1, TMIGD2, DEK, HLA-DRA, BCAS2, SIVA1, BHLHE40, EIF3E, DPP4, KLRC2, ARL6IP1, ALKBH7, BEX2, TUBA1B, CENPU, CST7, ASPM, ENO1, FEN1, NAA38, ENTPD1, FDPS, RBPJ, IDH2, NUDT1, SMC1A, H2BC9, TMEM243, LUZP1, TNFRSF9, SGO1, RANBP1, CKAP2L, ORC6, HLA-DRB1, SH3YL1, ALG13, RFC4, KIF2C, CDKN2C, AURKA, TIPARP, RFC2, KLRG1, DLGAP5, RIPOR2, KIR2DL4, CENPE, BIRC5, AHNAK, GZMH, CENPM, UBA52, JPT1, ATAD5, H3C2, RBBP8, PCNA, RRM2, IL17A, HMGN1, HMMR, LITAF, AREG, ZWINT, WDR76, CARHSP1, H2AZ2, DUSP5, MCM7, CDC20, UNG, DNAJC9, ARRDC2, NUCKS1, DUSP4, NCAPG2, KIF22, PFKFB3, NUSAP1, TACC3, H2AC11, STMN1, GGH, SNX9, ACYP1, PLAC8, LST1, SGO2, OASL, CBX5, LYST, CENPN, CKS2, SYNE1, CMC1, KIFC1, GMNN, LIG1, ZNRF1, LMNB1, CLSPN, RORA, FOXP1, ZG16, GPR65, HMGB1, H1-4, AIF1, ARPC5, COMMD4, NSD2, TROAP, USP1, SGK1, CAPG, TNFRSF25, NOP53, BANF1, CCL4L2, RASGRP2, DCXR, ZFP36L1, TUBB, TPX2, BLOC1S1, PLEK, RHEB, RGCC, SQSTM1, GZMB, FBXO5, DUSP2, SOCS3, STAT3, KIF15, CDC6, GTF3C1, EEF1B2, CALM3, HLA-DPB1

Column: mmc2.xlsx-Table_S15-Supplementary_Table_15_Differentially_expressed_genes_between_PDGFRA_fibroblasts_and_the_other_fibroblasts
Caption: on known markers, 6 main T cell types were identified (Figure 9, B and **Supplementary Table 9**)  Supplementary Tables 1-15
Genes (1296): B2M, REXO2, ATP1B1, FARP1, PTGR3, CAV2, BMP2, COL4A2, GUCA2B, FTH1, SDC2, PBX1, OSGIN2, NFIX, SOCS3, ANXA2, TNFSF10, EMC2, IER5, NDUFC2, LAMC3, FKBP10, CXCL12, GSG1L, PRICKLE2, PFKFB3, TIMM22, NAA20, PTGES, FRY, DMD, GCLC, DKK3, SELENOP, RBPMS, HPCAL1, SQLE, COL4A1, NFKBIA, NPDC1, TMEM98, ANKMY2, SLIT3, SCARA5, PYGL, FBLN2, PSMB1, SMARCA2, CLEC3B, RGCC, CCDC80, HDAC1, TSPAN33, ZG16, CHST1, GLI3, TXNL1, PBX3, VAMP2, HDAC5, ZMAT3, DLL1, DCN, EMILIN1, TOMM7, EBF1, RGS17, SS18L2, EMP2, PCDH7, PDZD2, PSAP, ITPR2, DOCK5, HOXA10, GCSH, LGALS3BP, PEAK1, CTDSPL, TSC1, PRKCA, COPZ2, TAFA2, TMT1A, ACOT2, SYNGR1, CASK, SPTBN1, WNT2B, TPM3, ATP5F1B, AKR1C3, CD69, IL18R1, FXYD3, ABLIM1, UQCR11, EHD1, BIN1, NT5C3B, CREB5, VEGFA, PDIA3, PRSS23, ARHGAP18, UQCC5, ARL5B, FIP1L1, LAMA5, THBS1, SRSF5, PALLD, PRRX1, ETV1, PSMD8, CDC42EP4, RGMA, ATP5MK, ABHD14A, NDUFA11, OLFML2A, AKR1B1, CYBA, SMIM14, CD82, MGP, MAP1B, TSC22D3, LIMS1, COX7C, PDE4DIP, PTMA, CD83, ID3, FMOD, CD44, ADGRL3, CYGB, CTTNBP2, EMP1, EEF1A1, BSG, RARRES2, SLC40A1, NPTN, APBB1IP, SPRED1, YPEL3, SSBP2, THBS3, BAG2, TNFAIP6, PDLIM3, FOXF1, DIAPH2, FNDC3B, GLT8D2, TNFRSF1B, S100A4, FOXL1, RPAIN, AOPEP, GLRX5, CHST2, SEMA6D, CTSH, LEPR, CTNNB1, VMP1, PHF14, LOX, INTS6, NDUFB11, UGCG, ABL2, DPYSL3, CHMP5, H1-2, COL18A1, KIF9, GLP2R, PLAC9, GAS1, NEGR1, PDE3B, MGAT5, NUDT4, CAPZB, DSEL, CCDC68, H2AC6, USP10, DYNLT1, MIDN, CSNK1E, USP12, TNFSF13B, FHIT, SLC1A5, PLEKHG1, DDIT4, LRRC17, ANGPTL2, PDLIM5, STMN2, INMT, QSOX1, MSC, SGCD, C7, ITGB1, CST3, FSTL1, ABCA10, MAP1LC3A, FBXW7, HEBP2, COL27A1, MBOAT1, MOB1B, ARHGAP24, NMNAT3, BST2, CILP, MTHFS, ARL6IP5, CXCL3, COL6A1, ZC3H12A, WLS, CKS2, IL32, NDUFV2, LRIG3, IGFBP7, CHLSN, DST, DMKN, RUNX1, ISCU, GPR146, IER2, CXCR4, SGCE, CD81, GFRA1, CHST11, PTN, ABCA6, AHI1, C3, CYRIB, EMILIN2, VGLL4, ADD3, GOLIM4, COX7A2, COL16A1, THYN1, NAAA, KIAA1217, SERTAD1, ST8SIA1, HPGD, DNAJB1, ITM2A, LIMCH1, ADAMTSL4, TMEM100, DTX4, CDCP1, MFGE8, WFS1, TMEM123, SOX4, FYN, MFAP2, PCDH18, IFRD1, FHL1, MATN2, FAM89A, FBXO32, TCF7L2, AKAP12, SNED1, HSBP1L1, PKIG, ODC1, C1QTNF7, ZNF37A, TRMT112, MAP3K20, CHRDL1, EPN2, STXBP6, ABHD17C, MMD, SH3BP5, UBA52, HINT1, CCT8, MMP23B, INSC, TESK2, HSP90B1, SFRP2, EGR3, C11orf58, SRPX2, GULP1, CADM3, MXRA5, APOL4, PPA1, MT2A, PLBD1, CNN3, NUCKS1, PID1, CD40, IL6ST, KDM6B, BNIP3, GBP4, GPX3, RNASET2, ZDHHC14, ITGA1, TSC22D1, TPP2, CYTH2, PDPN, CDH13, NFIL3, LEPROT, TRAPPC2B, LMAN1, SLC29A1, VCAM1, SAMHD1, CCND3, BDH2, CLDN4, CCL8, MINDY2, ABTB1, MPHOSPH6, SOCS1, THBD, PDGFRA, SEM1, ELN, H2AZ1, TWSG1, TSPAN6, CCL13, ITGA10, FAM162A, LANCL2, PAPLN, DHRS7C, ACKR3, PRSS12, PREX2, LDLRAD4, HSPA2, FUCA1, WFDC1, TUSC3, THAP5, SALL1, PNRC1, FLRT2, CLIC3, ARHGAP20, NBL1, ID4, PRMT1, GPX4, GJA1, COX6A1, PRELP, ANGPTL1, SESN1, MGLL, GFPT2, MICOS10, TNFAIP3, PHLDA3, PCMTD1, AP3M2, STMN1, SEMA3B, ECM2, POLA2, G0S2, CKB, COL14A1, CD151, F2R, CCDC69, SAV1, FBN1, TM9SF2, CCN2, CFH, EFHD2, GPNMB, DERL1, APOE, GNG11, TXNDC17, FOSB, SEMA3A, CAMK2N1, ISLR, GNG2, LAMB1, DCLK1, FSTL3, ECHDC2, MARCKSL1, CITED4, TAMALIN, CCDC102B, WWTR1, FBXO9, ENPP2, DBN1, PHGR1, SELENBP1, ETS1, BMP4, SLITRK6, PTPRE, OSBPL1A, PTX3, TSHZ2, CLDN3, ARHGAP28, NUCLEOLIN, MMP2, HMCN2, PPIC, MITF, PPP1R15A, CYCS, MARCKS, FILIP1L, PERP, ADAMDEC1, RFTN1, DGKH, FGFR2, IGFBP4, SPCS1, PSMA7, RGS16, TSPYL2, PMEPA1, PTEN, PET100, ABRACL, FBLN5, RSPO3, SMYD4, COXFA4L3, PDLIM4, SERBP1, RUNX2, JAK1, SLC44A3, ABHD5, BAG3, CDKN2C, PLK2, IRAG1, C1R, TGFBI, TMEM37, HMGB1, ADH5, CCNL1, A4GALT, GSTM5, CISD1, MAGED2, ICAM1, PALM, METRNL, PAPPA, CD9, RERG, LOXL2, LGALS4, PMAIP1, TGIF1, SCPEP1, TCF4, PTH1R, COL1A2, TAC3, SASH1, BIRC3, C12orf57, FKBP9, PLAT, RCN2, SMDT1, DNAJB4, HSPB8, NCALD, PLPP1, SET, NDUFB4, PRDX6, HLA-E, FAM107A, RAB23, HSP90AA1, TNFSF9, CDKN1A, PHLDB1, MYC, CES1, C12orf75, PKM, HES4, P2RY14, PTGFR, PIGR, ALDH2, CCL2, NUAK1, GPC1, MACF1, PBXIP1, TXNDC16, ADAMTS5, PSMA3, POLR2I, USP53, BTG1, ARHGAP42, REEP5, ARID5B, PGAM1, AFF3, NRP2, ZFP36L2, TMEM119, MYLIP, PDLIM2, S100A6, TSLP, RIN2, PHLDA2, C1QL1, ACOT7, MYH9, ZNF385A, ST8SIA4, SEMA3C, IGFBP6, TMEM59, SYCE1L, PLA2G4A, HOMER1, SCUBE1, ADAM33, PDGFC, COL4A6, ADH1B, PON2, GGT5, RCAN2, PAM, ID1, N4BP2L1, VAT1, TRIB1, MXRA7, RBMS3, MCUB, SDC3, DENND2B, ADM, ZFP36L1, MCL1, PITX1, LRPAP1, CHIC2, PTPN18, C17orf58, CD248, SFRP4, TBX2, PAG1, ATP2C1, FAM107B, RRBP1, EFEMP1, CCND2, SLC4A4, NRP1, LMCD1, CFDP1, HAS1, LAMA4, STK26, GMFG, VKORC1, TOX, ZFP36, SLC2A3, CYTH3, HMGN2, KAZN, LMO4, N4BP2L2, BBLN, CD74, TMSB10, PLEKHH2, FABP5, PTGS2, SPRY2, CCNG2, RAB24, CCN5, RDH10, RSL24D1, FBLN1, HTRA3, ANKRD50, DDT, STAT1, SRP14, RGS10, YWHAE, ADGRE5, OSR2, RARRES1, RASL11A, GPSM3, HS3ST3B1, GLUL, C1orf21, FAM20C, HCFC1R1, HSPA13, VSTM2A, SIRPA, KANK1, SDCBP, LIMS2, COX20, CTSS, TMEM14C, GOLGA8B, GPC3, PSMA2, ADIRF, PIK3R1, H3-3A, SLC25A3, GDNF, LEF1, SMARCB1, OMD, JDP2, EMID1, NID1, UGGT2, PQBP1, AKR7A2, SRGAP1, VAMP8, CCDC186, C16orf89, CIB2, USP33, RSBN1L, PLPP3, YIPF1, ANK2, CCL11, CCSER2, MFAP5, CD34, FCGRT, SYPL1, TFF3, ADAMTS13, CFAP20, CH25H, RELL1, FKBP2, PARD6G, S100A11, ARRDC3, SH3D19, FXYD6, ENHO, BGN, UAP1, HLA-DRB1, FGF7, DDB2, RAB32, PDE1C, FN1, CPNE8, HIPK2, SEMA4D, EFCC1, CCN1, ECM1, HLA-A, PROM1, PTPRM, IGF1, PPP1CB, ERRFI1, NRG1, VIM, CD68, APLP2, HLA-C, ACP1, PRDM1, KREMEN1, NOP53, PTP4A3, CFD, ATF3, EPB41L2, FCGBP, LRP4, KITLG, SEC61G, EPHA3, CDC50A, DAAM1, PPT1, MAF1, FNDC1, IFITM1, TMSB4X, GABARAP, ALCAM, DDHD1, PDIA6, PIGT, WNT5B, ZNF503, PIP4K2A, GALNT12, OSBPL10, CAMTA1, FSD1L, LAMA2, NDUFB1, C15orf61, CNPY2, SSC5D, ACP5, MPST, ROR1, ADAMTS7, S100A16, TMOD2, KLF6, C1QTNF3, WDR54, NAMPT, PGRMC1, PDIA5, CLDND1, WDR41, GYPC, PTGIS, CSRP2, CLEC2B, PDE1A, CLCN3, LAMC1, AGT, MCTP1, A1BG, ABCC4, PTCH1, CELF2, SPRY4, PDLIM1, TKT, SGCB, COL21A1, IFI6, RBBP4, GOLGA8A, ANXA1, SHROOM1, CD59, C11orf96, PLS3, PDGFRB, MEIS2, ITGA8, ADAMTS1, TBX3, CTSK, ENPP6, CIBAR1, RGS6, ENC1, FRMD6, SCN1B, CIRBP, IGFBP5, CD55, COMT, RGS2, GNG5, C1S, PRP4K, NFIB, CP, MKNK2, NR2F1, DEK, TIPARP, PHPT1, SPON2, SPRY1, BCKDHB, BCAR1, BAMBI, TGFB1I1, GABARAPL2, DUSP1, NDFIP1, MT1G, COL5A1, KLF13, ABCA1, KCNS3, AHNAK2, LPAR1, SAMD5, TFPI2, NR2F2, CYP7B1, DSE, PRKG1, SH3BGRL3, CRYAB, C1QTNF2, AMPD3, HSPB6, HSPH1, DAB2IP, MUC2, THY1, COBLL1, LRRN4CL, S100A10, TMOD3, SYNPO2, TRIM22, PCSK6, PPIB, MAP3K8, PDE7B, NR3C1, COL4A5, ZEB1, COL7A1, MICU2, RCSD1, PDK4, HAPLN1, DAB2, EVA1B, PGM1, DACH1, SEMA5A, PCOLCE2, PARM1, NTAN1, SHISA3, WWP1, ADAMTS4, TNXB, NFIA, CPM, CDH11, CADPS2, ADAMTS2, ADAM10, IRF1, HSD17B2, GDE1, COXFA4L2, FABP4, MCTP2, LDHB, POSTN, PRNP, HSD3B7, TAFA1, BNC2, KLF2, TMEM150C, CTSC, MAN2A1, THOC3, TGFBR3, TPT1, EIF3H, ATP6V1G1, FXYD1, CD70, FRZB, TWIST2, RHOQ, SLCO2B1, ZNF106, RNASE4, DDX17, TAGLN, SNTB1, H4C3, EDIL3, GAS6, GPC6, RHEB, INAFM1, PTGDS, ARPC1B, NCOA7, PMP22, LBH, UGP2, VEGFD, KLF4, CAVIN3, GASK1B, ATP9A, C1orf198, FBN2, LMNA, NABP1, TPST1, SPRYD7, HACD4, PTPRD, MMP1, BTBD3, BMERB1, CAV1, NTN4, TBL1X, SELENOW, REV3L, CITED2, MAFF, QKI, HOXA11, CYS1, DDR2, ITIH5, FAM114A1, CD63, ABCA8, ARHGAP5, MXRA8, RAB7A, SUMO3, PSME1, TNS3, PXDN, FGF9, CSRP1, SPCS2, ARHGDIB, SMIM3, PTGS1, CSNK2B, CANX, ODF2L, JPT1, COL8A1, MAPKAP1, ID2, PTMS, SSRP1, ACTA2, ZEB2, ZC2HC1A, TCF21, H2AJ, SPATS2L, EPS8, FTL, TMEM176B, TMEM176A, MYO6, TPPP3, MFAP4, PLAU, NLGN4X, MEF2A, ACTN1, HLA-B, SLC5A3, NDNF, ASPN, DNAJA1, FOXF2, ALKAL2, PRR16, CRISPLD2, MEDAG, CHCHD10, KCTD9, FGL2, EGLN3, LOXL1, JUP, AP2M1, TBC1D2B, RFLNB, CXCL14, SCUBE2, ADAMTS6, TUBB4B, ADAM19, FOXQ1, CCNB1IP1, C1D, TBCA, GRSF1, TRIP10, SULT1A1, ABCA9, GADD45B, IL18, GSN, ITPKC, CLEC11A, ZP1, IER3, SOD3, ABI3BP, TBCB, ELANE, CSTPP1, CPE, GATM, MMP11, MICAL2, DPP4, EGR1, NR4A1, CRYBG3, BST1, WDR27, CALD1, IFI16, S1PR2, ANGPT1, SARAF, FBXO21, CLDN11, TPM2, DPT, KHDRBS3, HSPG2, PRRX2, WSB1, BNIP3L, EPSTI1, ETS2, FHL2, COLEC12, CPED1, TANK, MBP, MAF, NT5E, MRPS6, GSTM3, MGST1, MAP9, CAMK4, THBS2, MRC2, ATP6V0B, PPP2R2D, TPBG, C21orf91, GPRC5A, PLA2G2A, RND3, RHOU, CMTM6, TIMM17B, MYL12A, ENTPD1, COL3A1, PHACTR2, BDKRB1, HLA-DPB1, GAS7, ACE, ASPA, YWHAZ, WNT5A, CDKN2B, NCOR2, DEGS1, FAM13C, SYDE1, SERPINE2, NTF3, ANPEP, STK17A, PTPN9, NPC2, ADGRL2, EDAR, BMF, CRIP1, OGN, SHANK2, PDCD4, DCUN1D4, TDO2, CD46, CALR, BMP5, AHNAK, KCTD12, RNH1, ARHGAP6, PLXDC2, SLIRP, ACTB, F3, TRPA1, CLDN23, JUNB, AKIP1, PSMA5, LITAF, RAB13, MRPL33, COTL1, ARHGAP29, PXDC1, SCT, SOX6, PLTP, CLU, LHFPL6, JUND, ADAM28, NFKBIZ, CNIH1, TMED9, CD302, ARL4D, SVEP1, RNASEK, EPHA7, KRT19, ANXA5, TIMP3, ELF3, DYNLRB1, SOD2, CHMP4B, PSMB8, JAK2, BZW2, CAPN7, FEZ1, PI16, ATP2B1, ALDH1A1, CYBRD1, LUM, LDB2, TNC, HLA-F, TNFAIP2, EML4, SRPX, TMED1, TIMP2, ADI1, IL34, PDGFD, COL15A1, CNTFR, HMGCLL1, GADD45A, CXCL1, RBP5, LGALS3, PSMA1, TMEM204, PIM1, NUMB, CHL1, P2RX1, FABP1, MAST4, ARL3, REEP2, SERPINB1, TSPAN9, A2M, NSG1, DAAM2, ADAMTS9, EMP3, FNBP1, VGLL3, LTBP1, MCAM, SFRP1, TSPAN2, SLIT2, ZC3HAV1, PDZRN3, UBE2E3, ABR, COXFA4, RRAS, NDUFB8, EDNRB, RXRG, IL1R1, ECE1, TGFBR2, GADD45G, TGFB1, NIBAN1, CPVL, SLPI, DDAH2, IRF8, LIFR, SLC20A1, TET2, UGDH, SYNGR2, CSRNP1, FOSL2, MUSK, ACSL4, IGFBP3, NAA16, CTSB, RIOX2, COL6A2, COX7A1, NR4A2, FAM171B, TSPAN12, TMEM47, HTRA1, ARHGAP15, EFHD1, PPP1R14A, GHR, TGM2, TES, UBE2S, PAMR1, NPY, TAF10, CXCL2, F10, PTPRG, PTGDR2, SDK1, CYB5A, GNAI1, KPNA2, BASP1, ATP8A1, OBSCN

Column: mmc1.xlsx-Table_S2-Supplementary_Table_2_The_top_30_differentially_expressed_genes_of_each_global_cell_type_in_SLs
Caption: 1, A. The clinical characteristics and endoscopic imaging of these patients are shown in **Supplementary Table 1**  Supplementary Tables 1-8
Genes (165): CEBPD, HSPB1, ANXA2, CD2, CTSZ, SARAF, ELF3, MARCKS, KRT18, EEF1D, S100A10, MYL12A, CD3D, NPC2, TPSB2, HLA-DQB1, RBM39, IER3, HDC, CHCHD10, PPDPF, SELENOM, CST3, SSR4, HLA-DPB1, CD3E, COL1A2, LYZ, TYMP, RACK1, TIMP1, CORO1A, CLDN3, LAPTM4A, LTC4S, CD52, HLA-DMA, ANXA1, STMN1, TPM1, HCST, HSP90AB1, HLA-B, HLA-DRA, CD3G, CD9, SLC18A2, MS4A2, GATA2, PRDX5, SAMSN1, FGL2, HSPA8, HLA-DPA1, CLDN7, TXN, SRGN, CD68, FTH1, FAU, CTSS, PTMS, CPVL, IFITM3, EPCAM, HLA-DQA1, FAM3D, SPARCL1, CALD1, COXFA4L3, TFF3, CYBA, HSP90B1, HPGDS, LST1, PFN1, RHEX, MEF2C, FTL, CDC42EP5, EIF1, FCGRT, B2M, ID3, VIM, PHGR1, GSN, KRT8, A2M, HSPE1, DNAJA1, GRN, CD69, LMO4, CTSB, VWA5A, UBC, LGALS4, SELENOP, KRT19, LGALS1, MS4A6A, COX5B, JUNB, JUND, CTSD, AGR2, UBB, SPARC, TYROBP, EID1, ARHGDIB, CLU, BTG1, SMIM22, S100A4, HERPUD1, FCER1G, RAC2, IGFBP7, SPCS2, CD81, PIGR, ZFP36L2, RARRES2, NPM1, PSAP, ITGB1, PTPRC, CALM1, NOP53, H3-3A, CD79A, CD63, SAT1, SH3BGRL3, CPA3, IFI27, ALOX5AP, NCOR2, ANXA5, TMSB4X, AIF1, TPSAB1, SELENOW, TMEM238, CLDN4, DSTN, DDX5, CD74, IL32, JCHAIN, S100A13, SPCS1, S100A6, COL6A2, LGALS3, HLA-DRB1, KIT, GLUL, GNAS, CAPG, NACA, ARPC3, ITM2B

Column: mmc1.xlsx-Table_S3-Supplementary_Table_3_Marker_genes_of_epithelial_cell_subtypes
Caption: 1, A. The clinical characteristics and endoscopic imaging of these patients are shown in **Supplementary Table 1**  Supplementary Tables 1-8
Genes (312): PHGR1, CD37, AVIL, CORO1A, PPA1, MT2A, TPX2, LYZ, PYY, CENPF, FABP5, IL7R, OTOP2, IRAG2, FXYD3, HRCT1, MS4A8, HSPA1B, TFF3, SLC51B, PBXIP1, HSPH1, BSG, HLA-DPA1, S100A14, CA4, LCN2, H1-5, ST6GALNAC1, CA7, CKB, HMGB1, CENPW, NUSAP1, S100A6, EDN1, ASCL2, KLK1, KRT19, CD52, CXCL1, SH2D6, CCNB1, MT1X, UBE2C, TFF1, CFTR, KCNN4, COL17A1, CLCA4, SLC26A3, INSM1, HMGB2, NACA, CEACAM6, UCN3, SYTL2, NCOR2, H2AC12, ITLN1, MAFB, ZG16, KRT8, SELENBP1, LTB, BEST4, WFDC2, SLC40A1, PLK2, MUC12, CACNA1A, SEC11C, FOSB, TUBA1A, TMEM54, MGST1, RND3, VEGFA, COX5A, MUC4, EMP1, MS4A1, FCGBP, UGT2A3, CD177, GTSE1, SPINK5, H2AZ1, SFN, TYMP, C21orf58, MB, PLA2G2A, SCT, CPE, MUC5AC, INTS6, TGFBI, CHGA, SPINK4, MUC5B, GALNT8, MDK, UQCRFS1, AK1, ODC1, PHLDA2, CD79A, PTPRC, CSKMT, B3GNT7, CRYBA2, SRGN, ATP5MC3, SLC26A2, PCSK1, RASD1, SEMA3B, VPREB3, SCNN1A, SPDEF, INSL5, C1QBP, EEF2, PNN, FYB1, RASSF6, CEACAM5, KLF6, RGS13, POLR2A, SCG5, SOD3, GPR15LG, H1-4, CLU, CD83, SPINK1, MKI67, HLA-DQA1, PCK1, CEACAM7, POU3F1, SUCLG1, MGST3, TOP2A, HLA-DRB1, BCAS1, RETNLB, CKS2, PRAP1, ITPR2, CXCR4, H3C2, HLA-DPB1, PSTPIP2, DUOXA2, MUC2, MALL, IFI6, HMGN2, HSPB1, SLC12A2, PRAC1, GSN, GCG, AZGP1, VIM, FABP1, H4C3, S100A16, CDC20, HOXB8, RNASE1, DLL4, TRPM5, PEBP1, NR4A1, HMMR, SDCBP2, TRIM31, SPTLC2, CDKN3, S100A11, ATAD5, SLC38A2, COXFA4L3, KRT20, GDF15, CD74, PTGS1, TFF2, GUCA2A, REG4, MT1G, ASPM, H3C8, CLIC3, CRIP1, DUOX2, AREG, SLC4A7, HLA-DQB1, HELLS, RGS1, KRT7, PLCG2, TPSG1, MT1M, HCK, PI3, PPP1R10, AQP8, PTTG1, LYPD8, CLDN3, ATP5MC1, EEF1B2, HEPACAM2, PLAUR, HCST, NEUROD1, TIMP2, NUPR1, GUCA2B, MUC1, S100A4, SH2D7, HEXIM1, CD24, CLCA1, MLPH, HSD11B2, ANXA2, NPM1, CD3G, OLFM4, TXN, LGALS2, TSPAN8, TSPAN1, CA2, HPGD, RACK1, PKIB, CCL20, MT1F, SCGN, HSPA2, TIMP1, CTBP2, IMPDH2, SERPINA1, APOL1, FRZB, ALOX5, SPIB, CD2, CFD, MT1H, MT1E, SERPINE2, RNF43, S100P, ANXA4, MS4A12, NKG7, CXCL3, KCNMA1, HES1, LGALS3, PCSK1N, RSL1D1, ARHGDIB, BEST2, TUBB, CA1, HPCAL1, DUSP1, ANKRD36C, REP15, SERPINB5, MSLN, CDCA7, LEFTY1, KLRB1, HSPA1A, LRRC26, TRIB1, SULT1A1, ANO7, HPGDS, STMN1, AGR2, PIK3R3, ALOX5AP, HLA-DRA, ATF3, CHGB, H2AC11, SLPI, RARRES2, SOX4, PRDX5, PKM, ADH1C, CTSE, BMX, UGT2B17, TTR, HSD17B2, CD7
